Source: Rummagene, which extracts columns of genes from supplementary tables. Genes are given as human symbols even where the study used another organism, and not in the table's order.

Genes (12): ATP11A, AZGP1, CSMD1, DPP9, DSP, IVD, LRRC34, MAPT, MUC2, SPPL2C, STN1, TERT
Column: 13075_2016_923_MOESM1_ESM.docx-0-Unnamed_1; 13075_2016_923_MOESM1_ESM.docx-0-SSc-ILD_Vs_SSc-no_ILD_Discovery_cohort

Paper: PMC4719560
